Source: Rummagene, which extracts columns of genes from supplementary tables. Genes are given as human symbols even where the study used another organism, and not in the table's order.

Genes (79): PRC1, G3BP2, FXR1, CBX5, TIAL1, MDC1, SUV39H1, MATR3, TIA1, TBP, AZI2, NBR1, G3BP1, POLR1B, USH1G, UBAP2L, SSB, DDX5, HNRNPA1L2, TACC3, EP300, CSTF2T, FMR1, STIL, APC, CSTF2, CPEB2, C9orf72, PTPN23, NUFIP2, HNRNPH2, NONO, PTPN11, SPOP, ERC1, PLK4, CAPRIN1, ORC4, MED1, FUS, HNRNPH1, MORC3, INCENP, HNRNPA3, GNL2, ZNF207, HNRNPAB, ANKRD52, RBP2, SRSF2, DHX9, ATR, RBFOX1, MYO7A, PLRG1, EWSR1, SFPQ, YTHDF3, ELF3, NRP1, TBK1, SRSF1, DDX3X, STAT3, YTHDF2, SAFB, GIT1, ORC6, ORC2, GLE1, PCM1, TPX2, DDX6, LAT, ORC3, UBQLN4, UBE3A, PSPC1, SURF6
Column: 12885_2025_14718_MOESM3_ESM.xlsx-Single_cox_analysis-NUP153

Genes (52): GNL2, NUFIP2, DDX5, HNRNPH1, SAFB, PRC1, C9orf72, MED1, HNRNPAB, AZI2, G3BP2, STIL, PCM1, ORC2, INCENP, DDX3X, G3BP1, PTPN23, PSPC1, HNRNPH2, SFPQ, NRP1, CBX5, UBQLN4, SURF6, STAT3, FUS, ORC6, ANKRD52, TPX2, HNRNPA1L2, MYO7A, CAPRIN1, ATR, ORC4, POLR1B, FMR1, PLK4, SPOP, PTPN11, SUV39H1, MDC1, SSB, MORC3, NBR1, CPEB2, CSTF2T, SRSF2, CSTF2, TIAL1, APC, PLRG1
Column: 12885_2025_14718_MOESM3_ESM.xlsx-Kaplan_Meier_analysis-NUP153

Genes (6): PTPN23, HNRNPAB, AZI2, MYO7A, NRP1, SSB
Column: 12885_2025_14718_MOESM3_ESM.xlsx-Lasso-cox_analysis-CSTF2

Paper: PMC12359890
